Gene lists read by software from the paper's tables and supplementary files (Rummagene). Names were converted to human gene symbols, whatever the organism studied; row order is not kept.

Genes (17): AFF3, ARID1B, ASXL1, BLM, CSF3R, DST, EPHA3, FGFR4, KIT, MLH1, MYH9, NUMA1, PDE4DIP, PIK3CD, PRDM1, PTPRD, TAL1
Column: fgene-16-1571535.nxml-TABLE_2-Genes

Genes (10): ERBB3, IGF2R, LRP1B, MTOR, NOTCH2, NUMA1, PDGFRA, PIK3CB, PTPRK, UGT1A3
Column: fgene-16-1571535.nxml-TABLE_3-Genes

Paper: PMC12895051
